Paper: PMC11471763
Gene lists read by software from the paper's tables and supplementary files (Rummagene). Names were converted to human gene symbols, whatever the organism studied; row order is not kept.

Column: 41598_2024_Article_75449.nxml-Table_1-Symbol
Genes (6): CTTN, PARP12, ACLY, ANXA2, DCTN3, EIF3C
